Source: Rummagene, which extracts columns of genes from supplementary tables. Genes are given as human symbols even where the study used another organism, and not in the table's order.

Genes (46): PLK2, CDKN1A, TPM4, KRT19, ITGB1, S100A10, HBEGF, MDM2, EDN1, ITGB6, EPHA2, KRT8, ENO1, CCN1, CALM1, NFKBIA, S100A6, B2M, PLAUR, ANXA2, TP53, KRT7, BAX, KRT18, AREG, THBS1, LAMC2, MYL12A, F3, GDF15, CLU, HSPB1, PKM, TNFRSF12A, CLDN4, TPM2, ARPC2, IGFBP7, EEF1A1, MSN, CD44, EPCAM, IFRD1, LGALS3, GADD45B, TIMP2
Column: 41467_2025_63735_MOESM1_ESM.pdf-4-Unnamed_6

Paper: PMC12484947
